Gene lists read by software from the paper's tables and supplementary files (Rummagene). Names were converted to human gene symbols, whatever the organism studied; row order is not kept.

Genes (1492): AACS, AADAC, ABCA1, ABCA4, ABCA5, ABCB1, ABCC4, ABHD12, ABHD12B, ABHD14A, ABHD5, ABI3BP, ACACA, ACAD10, ACAD11, ACAD8, ACADL, ACADM, ACAT2, ACIN1, ACLY, ACO1, ACOT7, ACSBG1, ACSL5, ACSM3, ACSS2, ACTC1, ACTG2, ACTR5, ACVR1B, ACVR2A, ACYP1, ADA, ADA2, ADAMTSL3, ADAP2, ADARB1, ADCK1, ADCK2, ADIPOR2, AGAP3, AGPAT1, AGPAT3, AGTRAP, AHCYL2, AHSP, AIF1, AIFM1, AJUBA, AKAP8, AKR1C3, AKR7A2, AKR7L, ALAS1, ALDH1L1, ALDH3B2, ALDH6A1, ALDOB, ALOX15B, ALOX5, ALOX5AP, ALPK1, ALS2CL, AMACR, AMT, ANAPC11, ANAPC4, ANAPC5, ANGEL2, ANGPTL2, ANKAR, ANKEF1, ANKMY2, ANKRA2, ANKRD13A, ANKRD13D, ANKRD35, ANKRD39, ANKZF1, ANO10, ANTKMT, AP1G2, AP1S2, AP2S1, AP4B1, AP5S1, APAF1, APBB3, APEH, APH1B, APMAP, APRT, ARG2, ARGLU1, ARHGAP15, ARHGAP33, ARHGEF10, ARHGEF4, ARID4B, ARL4A, ARMC6, ARPC2, ARRDC4, ARSF, ASAP2, ASB13, ASCL2, ASIC2, ASNS, ASPM, ATF6, ATG16L2, ATL3, ATOX1, ATP5F1D, ATP5IF1, ATP5MJ, ATP6V0B, ATP6V0C, ATP6V0D1, ATP6V0E1, ATP6V1C1, ATP6V1D, AUTS2, AWAT1, AWAT2, AXDND1, BABAM2, BACC1, BATF3, BAZ1A, BAZ2B, BBLN, BBS2, BBS4, BCAN, BCAP29, BCAS3, BCAT2, BCKDHB, BCKDK, BCL11A, BCL6, BDH1, BEAN1, BEX1, BHLHE22, BID, BIRC6, BLCAP, BMAL1, BMS1, BOC, BOK, BRD8, BRI3BP, BSCL2, BSG, BTBD3, BTBD6, BTD, BTN2A1, BUD31, C14orf132, C1QA, C1QB, C1QC, C1QTNF1, C1QTNF5, C1QTNF6, C1orf122, C1orf21, CA12, CA14, CA9, CACFD1, CACNA1F, CADM3, CALD1, CALML3, CALML4, CALR, CALU, CALY, CAMK2G, CANX, CAPN13, CAPNS1, CAPRIN2, CASQ2, CATSPERG, CAVIN3, CBX7, CCDC14, CCDC146, CCDC167, CCDC174, CCDC191, CCDC85A, CCDC86, CCL2, CCL21, CCL23, CCL28, CCN5, CCNF, CD14, CD163L1, CD1B, CD1C, CD209, CD2BP2, CD300A, CD79B, CDA, CDC16, CDC25C, CDCP1, CDH12, CDHR1, CDK3, CDK5RAP3, CDKL2, CDKN1A, CDPF1, CDRT4, CEBPA, CENPM, CEP135, CEP63, CEP95, CERCAM, CES4A, CETN3, CFAP107, CFAP300, CFAP69, CFAP91, CHCHD10, CHCHD5, CHI3L2, CHN1, CHN2, CHPF, CHST7, CHSY3, CIAO1, CIART, CIDEA, CISH, CLCF1, CLEC10A, CLK2, CLK4, CLMP, CLSTN1, CLSTN3, CLTA, CLXN, CMSS1, CMTM3, CNDP2, CNKSR3, CNN1, COA3, COA5, COL11A1, COL14A1, COL16A1, COL17A1, COL1A1, COL1A2, COL3A1, COL4A5, COL4A6, COL5A2, COL7A1, COLQ, COMMD1, COMMD7, COMT, COPG1, COPS7B, COQ8A, CORIN, CORO1B, CORO6, CPAP, CPNE1, CPT2, CPXM1, CPZ, CRAT, CREG1, CRNN, CROT, CRTAP, CSAD, CSPP1, CST3, CST6, CSTB, CSTF3, CTHRC1, CTNNAL1, CTSA, CTSC, CTSF, CTSG, CTSK, CTSV, CTSZ, CUL9, CXCL14, CXXC1, CYB561A3, CYB561D2, CYB5A, CYC1, CYGB, CYP1A2, CYP1B1, CYP27A1, CYP3A5, CYP4F12, CYP4F22, CYP4F8, CYP4X1, CYTL1, DAB2, DACT2, DAD1, DAP, DBN1, DBNDD1, DBNL, DCAF15, DCBLD2, DCLK1, DCP2, DCST1, DCTN2, DCTPP1, DCXR, DDB2, DDRGK1, DDX27, DDX55, DDX59, DEGS2, DENND2B, DESI1, DGAT2, DHCR24, DHCR7, DHRS11, DHRS7B, DHRS9, DHX15, DIDO1, DIPK1A, DIPK1C, DIRAS3, DKK1, DLEC1, DLK2, DLL1, DMAC2, DMBX1, DMD, DMTF1, DNAH17, DNAH8, DNAI7, DNASE1L2, DNM2, DNMT3B, DOCK2, DOCK3, DOLK, DONSON, DORIP1, DPCD, DPM3, DST, DUOXA1, DUS1L, DUSP16, DUSP5, DUT, DVL3, DYNC2I1, DYSF, E2F2, EBP, EDNRB, EDRF1, EEF1A2, EEF2K, EFEMP1, EFHC1, EFNA1, EGFR, EHD4, EI24, EIF4E2, ELMO1, ELOVL1, ELOVL3, ELOVL4, ELOVL5, EMILIN2, EMILIN3, EML1, EML4, EMP3, ENO2, ENOSF1, ENTR1, ENTREP1, EOLA2, EP400, EPB41L5, EPHB1, EPHB4, EPHX1, EPS8L1, ERCC1, ERCC5, ERMP1, ERN1, ERP29, ERV3-1, ETV4, ETV6, EVA1B, EWSR1, EXOC7, EXOSC10, EXOSC4, FA2H, FABP9, FADS1, FAM111A, FAM131A, FAM133B, FAM174C, FAM209B, FAM234B, FAM24B, FAM43B, FAM89B, FANCD2, FAR2, FAT2, FAXDC2, FBLN1, FBP1, FBP2, FBXO11, FBXO22, FBXW7, FCN1, FCSK, FDFT1, FDPS, FETUB, FEZ1, FGFR3, FGL2, FHIP2A, FIP1L1, FIS1, FJX1, FMO3, FNDC4, FOLR2, FOXJ3, FOXQ1, FTO, FTSJ1, FXYD6, FZD9, G6PC3, G6PD, GABBR2, GABRE, GALNT16, GAP43, GARIN5A, GAS6, GATD3, GCDH, GDE1, GDPD2, GFPT2, GGA3, GGT5, GGT6, GHDC, GLB1, GLDC, GLRX5, GMDS, GNA12, GNPAT, GNRH1, GNRH2, GOLGB1, GOLPH3L, GOT1, GPC1, GPC2, GPI, GPN2, GPR137B, GPRC5D, GPT, GPX3, GPX4, GRAMD2A, GREB1, GREB1L, GREM1, GRP, GRTP1, GSDMB, GSDMC, GSDME, GSTA1, GSTM2, GTF3C2, GTPBP3, GUCA1B, GYPC, GZMH, H1-2, H2AC25, H2AJ, H2BC12, H2BC21, H2BC5, H4C8, HABP4, HADH, HAO2, HARS2, HAUS7, HBEGF, HCLS1, HEATR4, HEY2, HIBCH, HIGD1B, HILPDA, HIVEP3, HLA-DPA1, HLCS, HMGB2, HMGCL, HMGCS1, HNRNPD, HNRNPDL, HOOK2, HOXA9, HOXC4, HOXC6, HOXC8, HOXD12, HPCAL1, HPS4, HS3ST2, HSD11B1, HSD17B10, HSD17B13, HSD17B2, HSD3B1, HSD3B7, HSF4, HSPA12A, HSPBAP1, HTR2A, HTRA1, HYAL1, HYOU1, ICA1, ICAM2, ICAM3, ICMT, IDS, IER3, IFTAP, IGFBP4, IGFBP5, IGFBP6, IGSF9, IKBKB, IL11RA, IL1B, IL20RA, IL20RB, IL32, ILF3, ILRUN, INSIG1, INSYN1, INTS13, INTS6L, INTU, IQCB1, IRAK2, IRF8, IRS1, IRX6, ISG20, ISL1, ITGA2, ITGAM, ITGB4, ITPR3, IVD, JAG2, JAM2, JOSD2, JUND, KANSL1, KAT2A, KAZALD1, KCNIP4, KCNJ2, KCNK2, KCNMB1, KCNS1, KCTD13, KCTD15, KDELR3, KHDC4, KHDRBS3, KIAA0319, KIAA0513, KIAA0586, KIAA0753, KIF1B, KLHDC3, KLHDC8B, KLHL29, KLK12, KLK6, KLRB1, KPNA6, KRT15, KRT16, KRT25, KRT27, KRT32, KRT33B, KRT34, KRT35, KRT38, KRT4, KRT5, KRT6A, KRT6B, KRT71, KRT74, KRT75, KRT79, KRT81, KRT85, KRT86, KRT9, KRTAP10-1, KRTAP10-2, KRTAP10-4, KRTAP10-9, KRTAP11-1, KRTAP12-1, KRTAP12-2, KRTAP17-1, KRTAP19-1, KRTAP24-1, KRTAP26-1, KRTAP4-1, KRTAP4-2, KRTAP4-3, KRTAP4-4, KRTAP4-5, KRTAP5-2, KRTAP5-5, KRTAP5-7, KRTAP9-3, KRTAP9-4, KRTAP9-8, KRTAP9-9, KYAT1, LAMA3, LAMA5, LAMB1, LAMB3, LAMB4, LAMP2, LAMTOR1, LAMTOR2, LAPTM5, LARGE2, LCAT, LDHD, LEAP2, LEF1, LENG8, LFNG, LGALS1, LGALS8, LGI3, LGMN, LIF, LIG1, LIMCH1, LIPG, LMO3, LMX1A, LOX, LOXL4, LPCAT3, LRG1, LRIG3, LRP3, LRP4, LRRC15, LRRC18, LRRN4CL, LSM4, LSS, LTB, LTB4R, LUC7L3, LY6E, LY6G6D, LY86, LYG2, LYPD6, LYSMD4, LYVE1, LZTS1, MAD1L1, MAGED1, MAGEE1, MALT1, MANF, MAP1A, MAP3K6, MAP3K7, MAP3K7CL, MAPK3, MAPK8IP2, MAPK8IP3, MAPKAP1, MAPKBP1, MARCKSL1, MARF1, MASP1, MATN2, MAU2, MAX, MBD6, MBOAT1, MC5R, MCAT, MCM3AP, MCOLN2, MDC1, ME1, MEA1, MECR, MEF2A, MEIS1, MERTK, METTL17, MFAP3L, MFSD12, MGAT1, MGME1, MGST1, MICALL2, MINDY1, MIPEP, MIS18BP1, MLANA, MLEC, MLKL, MLLT10, MMGT1, MMP28, MMRN1, MMS19, MOB3B, MOCS1, MOGAT1, MON2, MORN2, MPC2, MPDU1, MRFAP1L1, MRI1, MRPL11, MRPL14, MRPL27, MRPL37, MRPL41, MRPL51, MRPL53, MRPS11, MRPS12, MRPS15, MRPS24, MRPS25, MS4A6A, MS4A7, MSC, MSMO1, MSRA, MSRB1, MST1R, MSX1, MT1G, MTMR10, MTR, MTRFR, MTSS1, MUC1, MUC7, MUL1, MVD, MVK, MYDGF, MYH11, MYH15, MYOC, MYOF, MYOM2, MYOM3, MYOT, N4BP2L1, NAP1L4, NARS2, NAT9, NAXE, NBEAL2, NCAPG, NCF4, NCOA6, NCOR2, NCS1, NDUFA11, NDUFA8, NDUFAF3, NDUFAF7, NDUFB11, NDUFB2, NECTIN2, NEK11, NEK3, NEMP1, NETO2, NEXN, NFAT5, NFKBIZ, NGEF, NIBAN2, NIF3L1, NIPA2, NIPBL, NISCH, NKD2, NKTR, NLRP1, NMB, NME3, NME8, NMRK1, NNMT, NOCT, NOL12, NOL3, NOP10, NOP58, NOXA1, NPAS2, NPC2, NPEPL1, NPL, NPM3, NPR2, NR2C2AP, NR2F6, NRBP2, NRG2, NRROS, NSDHL, NSMCE4A, NSUN7, NTF4, NTM, NTN5, NUP205, NUP85, NXF1, NXPE2, OAF, OAS1, OAZ1, OCA2, OCEL1, OGT, OLAH, OLFML1, OLFML2B, OLFML3, OMD, ORC2, ORMDL1, OSER1, OTUB2, OVGP1, OXER1, OXT, P2RX2, P2RX7, P3H1, P3H2, P3H3, P4HA1, P4HA2, PABPN1, PADI3, PADI4, PAFAH2, PAK5, PAK6, PAN2, PANK1, PANX2, PAPLN, PAQR6, PARP14, PARP2, PARVB, PAXBP1, PC, PCBD1, PCBD2, PCCB, PCDH7, PCF11, PCK2, PCM1, PCNX4, PCP4, PCTP, PDE4C, PDGFC, PDGFRL, PDHB, PDPN, PECR, PEDS1, PEPD, PEX11A, PEX11B, PEX16, PFKFB4, PGAM5, PGBD5, PGLS, PGM1, PGP, PGRMC1, PHF12, PHF21A, PHF7, PHLDA2, PHLDB1, PIANP, PIAS1, PIAS3, PIGC, PIGL, PIGN, PILRB, PISD, PITPNC1, PIWIL2, PJVK, PKLR, PLA2G4B, PLA2G7, PLAU, PLCH2, PLD3, PLEK, PLEK2, PLEKHH3, PLEKHS1, PLIN2, PM20D1, PMVK, PNCK, PNLIPRP3, PNN, PNPLA5, POGLUT1, POLE4, POLR1C, POLR2H, POLR3GL, PON3, POPDC2, PPARG, PPIC, PPIG, PPM1H, PPM1J, PPP1R11, PPP1R21, PPP1R35, PPP2R1B, PPP2R2B, PPT2, PPWD1, PRCP, PRELP, PRKAA1, PRMT2, PROCR, PRPF3, PRPF40A, PRR14, PRR4, PRRX1, PRUNE2, PSMB2, PSMB5, PSMB6, PSME3, PSTPIP2, PTCHD1, PTDSS1, PTPA, PTPN3, PTPRE, PTPRZ1, PUSL1, PXMP4, PYCR2, QPRT, QTRT1, RAB11FIP5, RAB26, RAB2B, RAB31, RAB32, RAB38, RAB3IL1, RAB5IF, RABAC1, RAC2, RAD54B, RADX, RAI1, RALGDS, RALY, RANBP10, RAPGEF1, RARRES1, RASA1, RASEF, RASSF2, RASSF6, RBBP8, RBM18, RBM25, RBM33, RBM41, RBM5, RBM6, RBP1, RBSN, RCCD1, RCN3, RCOR3, RDH11, RDH5, REEP6, RELCH, REPS2, REXO2, RFC4, RGMA, RGS12, RGS9BP, RHBG, RHOG, RIMBP2, RIMS4, RMI2, RMND5B, RNASE1, RNASE6, ROS1, RPL29, RPL37, RPN1, RPP25, RPS29, RSPH14, RSPO1, RSRP1, RTL8C, RTN4, RUBCNL, RUFY3, RXRA, RYK, RYR1, S100A3, S100A4, S100PBP, S1PR5, SACK1A, SAFB2, SAMM50, SAPCD1, SAR1B, SC5D, SCARB1, SCGB3A1, SCMH1, SCNN1G, SCO2, SDF2, SDF2L1, SDSL, SEC14L1, SEC14L4, SEC22B, SECISBP2, SELENOS, SELL, SEMA3F, SEMA4B, SEMA5B, SERPINA1, SERPINA3, SERPINA5, SERPINB2, SERPINE2, SERPINH1, SETDB1, SETDB2, SF3B5, SFSWAP, SFTPC, SGK2, SGPL1, SGPP2, SGSM2, SH3BGRL3, SH3GLB1, SHB, SHF, SHISA2, SHKBP1, SIDT2, SIL1, SLC10A3, SLC11A2, SLC15A3, SLC16A5, SLC22A17, SLC25A1, SLC25A18, SLC25A20, SLC25A25, SLC25A28, SLC25A34, SLC25A35, SLC25A42, SLC26A3, SLC27A2, SLC27A3, SLC2A1, SLC2A5, SLC30A1, SLC31A2, SLC35A2, SLC35B1, SLC35F1, SLC35F2, SLC35G1, SLC37A4, SLC38A10, SLC39A3, SLC41A1, SLC45A2, SLC45A4, SLC46A3, SLC47A1, SLC4A11, SLC50A1, SLC52A1, SLC52A2, SLC5A6, SLC61A1, SLC6A17, SLC6A8, SLC7A1, SLC7A4, SLC7A5, SLC7A8, SLC9A9, SLCO2B1, SLMAP, SLTM, SMAD3, SMAGP, SMARCA4, SMARCAD1, SMC4, SMG1, SMOC2, SMOX, SMPD1, SMYD2, SND1, SNRK, SNRNP25, SNRNP70, SOAT1, SOD2, SORD, SORT1, SOWAHC, SOX15, SPATS2, SPCS3, SPEN, SPG11, SPG7, SPIRE2, SPON1, SPR, SPRR1A, SPRR4, SPRY2, SPRYD4, SPTBN4, SPTLC3, SRARP, SREBF1, SRM, SRPK2, SRRM2, SRRT, SRSF2, SRSF4, SRSF5, SS18L1, SSH3, ST3GAL6, ST6GALNAC4, ST6GALNAC6, STAMBPL1, STEAP2, STK31, STK32B, STMN1, STMN2, STX16, STX4, STXBP5, SUGP2, SULF2, SULT2B1, SULT4A1, SUMF1, SYN2, SYNGR1, SYNM, SYPL2, SYT9, SYTL2, SZRD1, TACC2, TAF10, TAF1C, TAF5, TAF7L, TAGLN3, TAP1, TAP2, TARBP1, TARDBP, TBC1D16, TBC1D2, TBC1D8, TBXAS1, TCHH, TCHHL1, TCHP, TCN2, TENT5C, TEX264, TF, TFB1M, TFF3, TGFBI, THBS2, THOC1, THRSP, THY1, TIMP1, TJAP1, TLCD1, TLCD4, TM7SF2, TMBIM6, TMED3, TMEM119, TMEM125, TMEM141, TMEM164, TMEM178A, TMEM208, TMEM219, TMEM254, TMEM258, TMEM266, TMEM31, TMEM50B, TMEM71, TMEM91, TMEM97, TMEM98, TMT1B, TMUB2, TMX3, TNFAIP2, TNFRSF19, TNFRSF21, TNFRSF25, TNFSF13B, TNK2, TNN, TNNI2, TNNT2, TNPO2, TP53AIP1, TPM2, TPP1, TPR, TRAK1, TRAPPC5, TRIL, TRIM15, TRIM39, TRIM52, TRIM55, TRIT1, TRPC1, TRPM4, TRPV1, TRPV2, TSC1, TSHZ2, TSKU, TSPAN31, TSPAN9, TSPYL2, TST, TTC13, TTC31, TTC32, TTC39B, TTLL3, TTYH3, TUBGCP6, TUFM, TUFT1, TWF2, TWIST1, TXNDC5, TXNIP, TYROBP, UBE2D4, UBE2E2, UBIAD1, UBL7, UBR5, UCKL1, UCN2, UCP2, UGT2B17, UIMC1, ULK3, UNC5B, UPB1, UPF2, UPF3A, UPF3B, UQCR10, UQCRQ, USPL1, UVSSA, VAMP4, VANGL2, VASN, VAT1, VAV3, VEZT, VIPR1, VKORC1L1, VMP1, VPS13A, VPS33B, VSIG4, WDR33, WDR37, WDR5, WDR59, WDR75, WDR91, WNT10A, WNT3, WNT3A, WNT4, XAF1, XPC, XPNPEP2, XPO5, XYLT2, YEATS2, YIF1B, YJU2B, YTHDC1, ZBED1, ZBED5, ZBTB25, ZDHHC24, ZDHHC6, ZDHHC8, ZFYVE26, ZMIZ2, ZMYM2, ZMYND8, ZNF175, ZNF177, ZNF195, ZNF224, ZNF248, ZNF266, ZNF273, ZNF311, ZNF32, ZNF331, ZNF333, ZNF33B, ZNF395, ZNF439, ZNF451, ZNF502, ZNF514, ZNF518A, ZNF518B, ZNF524, ZNF525, ZNF529, ZNF540, ZNF559, ZNF581, ZNF621, ZNF662, ZNF700, ZNF75D, ZNF789, ZNF81, ZNF83, ZNF839, ZP1, ZSWIM5, ZSWIM8, ZZEF1
Column: srep15145-s8.xls-GLASS_Skin-Unnamed_1
Caption: Supplementary Data S7

Genes (1436): AACS, AADAC, ABCA1, ABCA4, ABCA5, ABCB1, ABCC4, ABHD12, ABHD12B, ABHD14A, ABHD5, ABI3BP, ACACA, ACAD10, ACAD8, ACADL, ACADM, ACAT2, ACIN1, ACLY, ACO1, ACOT7, ACSBG1, ACSL5, ACSM3, ACSS2, ACTC1, ACTG2, ACTR5, ACVR1B, ACVR2A, ACYP1, ADA, ADA2, ADAMTSL3, ADAP2, ADARB1, ADCK1, ADCK2, ADIPOR2, AGAP3, AGPAT3, AGTRAP, AHCYL2, AHSP, AIFM1, AJUBA, AKAP8, AKR1C3, AKR7A2, AKR7L, ALAS1, ALDH1L1, ALDH3B2, ALDH6A1, ALDOB, ALOX15B, ALOX5, ALOX5AP, ALPK1, ALS2CL, AMACR, AMT, ANAPC11, ANAPC4, ANAPC5, ANGEL2, ANGPTL2, ANKAR, ANKEF1, ANKMY2, ANKRA2, ANKRD13A, ANKRD35, ANKRD39, ANKZF1, ANO10, ANTKMT, ANXA9, AP1G2, AP1S2, AP2S1, AP4B1, AP5S1, APAF1, APBB3, APEH, APH1B, APMAP, APRT, ARG2, ARGLU1, ARHGAP15, ARHGAP33, ARHGEF10, ARHGEF4, ARID4B, ARL4A, ARMC6, ARPC2, ARPC4, ARRDC4, ARSF, ASAP2, ASB13, ASCL2, ASIC2, ASNS, ASPM, ATF6, ATG16L2, ATL3, ATOX1, ATP5F1D, ATP5IF1, ATP5MJ, ATP6V0B, ATP6V0C, ATP6V0D1, ATP6V0E1, ATP6V1C1, ATP6V1D, AUTS2, AWAT1, AWAT2, AXDND1, BABAM2, BACC1, BATF3, BAZ1A, BAZ2B, BBLN, BBS2, BBS4, BCAN, BCAP29, BCAS3, BCAT2, BCKDHB, BCKDK, BCL11A, BCL6, BDH1, BEX1, BHLHE22, BID, BIRC6, BLCAP, BMAL1, BMS1, BOC, BOK, BRD8, BRI3BP, BSCL2, BSG, BTBD3, BTBD6, BTD, BTN2A1, BUD31, C1QA, C1QB, C1QC, C1QTNF1, C1QTNF5, C1QTNF6, C1orf122, C1orf21, CA12, CA14, CA9, CACFD1, CACNA1F, CADM3, CALD1, CALML3, CALML4, CALR, CALU, CALY, CAMK2G, CANX, CAPN13, CAPNS1, CAPRIN2, CASQ2, CATSPERG, CAVIN3, CBX7, CCDC14, CCDC146, CCDC167, CCDC174, CCDC183, CCDC191, CCDC85A, CCDC86, CCL2, CCL21, CCL23, CCL28, CCN5, CCNF, CD14, CD163L1, CD1B, CD1C, CD209, CD2BP2, CD300A, CD79B, CDA, CDC16, CDC25C, CDCP1, CDH12, CDHR1, CDK3, CDKL2, CDKN1A, CDPF1, CDRT4, CEBPA, CENPM, CEP135, CEP63, CEP95, CERCAM, CETN3, CFAP107, CFAP300, CFAP69, CFAP91, CHCHD10, CHCHD5, CHI3L2, CHN1, CHN2, CHPF, CHST7, CIAO1, CIART, CIDEA, CISH, CLCF1, CLEC10A, CLK2, CLK4, CLSTN1, CLSTN3, CLTA, CLXN, CMSS1, CMTM3, CNDP2, CNN1, COA3, COA5, COL11A1, COL14A1, COL16A1, COL17A1, COL1A1, COL1A2, COL3A1, COL4A5, COL4A6, COL5A2, COL7A1, COLQ, COMMD1, COMMD7, COMT, COPG1, COPS7B, COQ8A, CORIN, CORO1B, CORO6, CPAP, CPT2, CPXM1, CPZ, CRAT, CREG1, CRNN, CROT, CRTAP, CSAD, CSPP1, CST3, CST6, CSTB, CSTF3, CTHRC1, CTNNAL1, CTSA, CTSC, CTSF, CTSG, CTSK, CTSV, CTSZ, CUL9, CXCL14, CXXC1, CYB561A3, CYB561D2, CYB5A, CYC1, CYGB, CYP1A2, CYP1B1, CYP27A1, CYP3A5, CYP4F12, CYP4F22, CYP4F8, CYP4X1, CYTL1, DAB2, DACT2, DAD1, DAP, DBN1, DBNDD1, DBNL, DCBLD2, DCLK1, DCP2, DCST1, DCTN2, DCTPP1, DCXR, DDB2, DDRGK1, DDX27, DDX55, DDX59, DEGS2, DENND2B, DESI1, DGAT2, DHCR24, DHCR7, DHRS11, DHRS7B, DHRS9, DHX15, DIDO1, DIPK1C, DIRAS3, DKK1, DLEC1, DLK2, DLL1, DMAC2, DMBX1, DMD, DMTF1, DNAH17, DNAH8, DNAI7, DNASE1L2, DNM2, DNMT3B, DOCK2, DOCK3, DOLK, DONSON, DORIP1, DPM3, DST, DUOXA1, DUS1L, DUSP16, DUSP5, DUT, DVL3, DYNC2I1, DYSF, E2F2, EBP, EDNRB, EDRF1, EEF1A2, EEF2K, EFEMP1, EFHC1, EFNA1, EGFR, EHD4, EI24, EIF4E2, ELMO1, ELOVL1, ELOVL3, ELOVL4, ELOVL5, EMILIN2, EMILIN3, EML1, EML4, EMP3, ENO2, ENOSF1, ENTR1, ENTREP1, EOLA1, EP400, EPB41L5, EPHB1, EPHB4, EPHX1, EPS8L1, ERCC1, ERCC5, ERMP1, ERP29, ETV4, ETV6, EVA1B, EWSR1, EXOC7, EXOSC10, EXOSC4, FA2H, FABP9, FADS1, FAM111A, FAM131A, FAM209B, FAM234B, FAM24B, FAM43B, FAM89B, FAN1, FANCD2, FAR2, FAT2, FAXDC2, FBLN1, FBP1, FBP2, FBXO11, FBXO22, FBXW7, FCN1, FCSK, FDFT1, FDPS, FETUB, FEZ1, FGFR3, FGL2, FHIP2A, FIP1L1, FIS1, FMO3, FNDC4, FOLR2, FOXJ3, FOXQ1, FTO, FTSJ1, FXYD6, FZD9, G6PC3, G6PD, GABBR2, GABRE, GALNT16, GAP43, GARIN5A, GAS6, GATD3, GCDH, GDE1, GDPD2, GFPT2, GGA3, GGT5, GGT6, GHDC, GLB1, GLDC, GLRX5, GMDS, GNA12, GNPAT, GNRH1, GNRH2, GOLGB1, GOLPH3L, GOT1, GPC1, GPC2, GPI, GPR137B, GPRC5D, GPT, GPX4, GRAMD2A, GREB1L, GREM1, GRP, GRTP1, GSDMB, GSDMC, GSDME, GSTA1, GSTM2, GTF3C2, GTPBP3, GUCA1B, GYPC, GZMH, H1-2, H2AC25, H2AJ, H2BC12, H2BC21, H2BC5, H4C8, HABP4, HADH, HAO2, HBEGF, HCLS1, HEATR4, HEY2, HIBCH, HIGD1B, HIVEP3, HLCS, HMGB2, HMGCL, HMGCS1, HNRNPD, HNRNPDL, HOOK2, HOXA9, HOXC4, HOXC6, HOXC8, HOXD12, HPCAL1, HPS4, HS3ST2, HSD11B1, HSD17B10, HSD17B13, HSD17B2, HSD3B1, HSD3B7, HSF4, HSPA12A, HSPBAP1, HTR2A, HTRA1, HYAL1, HYOU1, ICA1, ICAM2, ICAM3, ICMT, IDS, IFTAP, IGFBP4, IGFBP5, IGFBP6, IGSF9, IKBKB, IL11RA, IL1B, IL20RA, IL20RB, IL32, ILF3, ILRUN, INO80D, INSIG1, INSYN1, INTS13, INTS6L, INTU, IQCB1, IRAK2, IRF8, IRS1, IRX6, ISG20, ISL1, ITGA2, ITGAM, ITGB4, ITPR3, IVD, JAG2, JAM2, JOSD2, KANSL1, KANSL3, KAT2A, KAZALD1, KCNIP4, KCNJ2, KCNK2, KCNMB1, KCNS1, KCTD13, KCTD15, KDELR3, KHDC4, KHDRBS3, KIAA0319, KIAA0513, KIAA0586, KIAA0753, KIF1B, KLHDC3, KLHDC8B, KLK12, KLK6, KLRB1, KPNA6, KRT15, KRT16, KRT25, KRT27, KRT32, KRT33B, KRT34, KRT35, KRT38, KRT4, KRT5, KRT6A, KRT6B, KRT71, KRT74, KRT75, KRT79, KRT81, KRT85, KRT86, KRT9, KRTAP10-1, KRTAP10-2, KRTAP10-4, KRTAP10-9, KRTAP11-1, KRTAP12-1, KRTAP12-2, KRTAP17-1, KRTAP19-1, KRTAP24-1, KRTAP26-1, KRTAP4-1, KRTAP4-2, KRTAP4-3, KRTAP4-4, KRTAP4-5, KRTAP5-5, KRTAP5-7, KRTAP9-3, KRTAP9-4, KRTAP9-8, KYAT1, LAMA3, LAMA5, LAMB1, LAMB3, LAMB4, LAMP2, LAMTOR1, LAMTOR2, LAPTM5, LARGE2, LCAT, LDHD, LEAP2, LEF1, LENG8, LFNG, LGALS1, LGALS8, LGI3, LGMN, LIF, LIG1, LIMCH1, LIPG, LMO3, LMX1A, LOX, LOXL4, LPCAT3, LRG1, LRIG3, LRP3, LRP4, LRRC15, LRRC18, LRRN4CL, LSM4, LSS, LTB4R, LY6E, LY6G6F, LY86, LYG2, LYPD6, LYSMD4, LYVE1, LZTS1, MAD1L1, MAGED1, MAGEE1, MAGI1, MALT1, MANF, MAP1A, MAP3K6, MAP3K7, MAP3K7CL, MAPK3, MAPK8IP2, MAPK8IP3, MAPKAP1, MARCKSL1, MARF1, MASP1, MATN2, MAU2, MAX, MBD6, MBOAT1, MC5R, MCAT, MCM3AP, MCOLN2, ME1, MEA1, MECR, MEF2A, MEIS1, MERTK, METTL17, MFAP3L, MFSD12, MGAT1, MGME1, MGST1, MICALL2, MIPEP, MIS18BP1, MLANA, MLEC, MLKL, MLLT10, MMGT1, MMP28, MMRN1, MMS19, MOCS1, MOGAT1, MON2, MORN2, MPC2, MPDU1, MRFAP1L1, MRPL11, MRPL14, MRPL27, MRPL37, MRPL41, MRPL51, MRPL53, MRPS11, MRPS12, MRPS15, MRPS24, MRPS25, MS4A6A, MS4A7, MSC, MSMO1, MSRA, MSRB1, MST1R, MSX1, MT1G, MTR, MTRFR, MTSS1, MUC1, MUC7, MUL1, MVD, MVK, MYDGF, MYH11, MYH15, MYOC, MYOF, MYOM2, MYOM3, MYOT, N4BP2L1, NAP1L4, NARS2, NAT9, NAXE, NCAPG, NCF4, NCOA6, NCOR2, NCS1, NDUFA11, NDUFA8, NDUFAF3, NDUFAF7, NDUFB11, NDUFB2, NECTIN2, NEK11, NEK3, NEMP1, NETO2, NEXN, NFAT5, NFKBIZ, NGEF, NIBAN2, NIF3L1, NIPA2, NIPBL, NISCH, NKD2, NKTR, NLRP1, NMB, NME3, NME8, NMRK1, NNMT, NOCT, NOL12, NOL3, NOP10, NOXA1, NPAS2, NPC2, NPEPL1, NPHP3, NPL, NPM3, NPR2, NR2C2AP, NR2F6, NRBP2, NRG2, NRROS, NSDHL, NSMCE4A, NSUN7, NTF4, NTN5, NUP205, NUP85, NXF1, OAF, OAS1, OAZ1, OCA2, OCEL1, OGT, OLAH, OLFML1, OLFML2B, OLFML3, OMD, ORC2, ORMDL1, OSER1, OTUB2, OVGP1, OXER1, OXT, P2RX2, P2RX7, P3H1, P3H2, P3H3, P4HA1, P4HA2, PABPN1, PADI3, PADI4, PAFAH2, PAK5, PAK6, PAN2, PANK1, PANX2, PAPLN, PAQR6, PARP14, PARP2, PARVB, PAXBP1, PC, PCBD1, PCCB, PCDH7, PCF11, PCK2, PCM1, PCNX4, PCP4, PCTP, PDE4C, PDGFC, PDGFRL, PDHB, PDPN, PECR, PEDS1, PEPD, PEX11A, PEX11B, PEX16, PFKFB4, PGAM5, PGBD5, PGLS, PGM1, PGP, PGRMC1, PHF12, PHF21A, PHF7, PHLDA2, PHLDB1, PIANP, PIAS1, PIAS3, PIGC, PIGL, PIGN, PILRB, PISD, PITPNC1, PIWIL2, PJVK, PKLR, PLA2G4B, PLA2G7, PLAU, PLCH2, PLD3, PLEK, PLEK2, PLEKHH3, PLEKHS1, PLIN2, PM20D1, PMVK, PNCK, PNLIPRP3, PNMA8A, PNN, PNPLA5, POGLUT1, POLE4, POLR1C, POLR2H, POLR3GL, PON3, POPDC2, PPARG, PPIC, PPIG, PPM1H, PPM1J, PPP1R21, PPP1R35, PPP2R1B, PPP2R2B, PPWD1, PRCP, PRELP, PRKAA1, PRMT2, PROCR, PRPF3, PRPF40A, PRR14, PRR4, PRRX1, PRUNE2, PSMB2, PSMB5, PSMB6, PSMC5, PSME3, PSTPIP2, PTCHD1, PTDSS1, PTPA, PTPN3, PTPRE, PTPRZ1, PUSL1, PXMP4, PYCR2, QPRT, QTRT1, RAB11FIP5, RAB26, RAB2B, RAB31, RAB32, RAB38, RAB3IL1, RAB5IF, RABAC1, RAC2, RAD54B, RADX, RAI1, RALGDS, RALY, RANBP10, RAPGEF1, RARRES1, RASA1, RASEF, RASSF2, RASSF6, RBBP8, RBM12, RBM18, RBM25, RBM33, RBM41, RBM5, RBM6, RBP1, RBSN, RCCD1, RCN3, RCOR3, RDH11, RDH5, REEP6, RELCH, REPS2, REXO2, RFC4, RGMA, RGS12, RGS9BP, RHBG, RHOG, RIMBP2, RIMS4, RMI2, RMND5B, RNASE1, RNASE6, RNASEK, ROS1, RPL29, RPL37, RPN1, RPP25, RSPH14, RSPO1, RSRP1, RTL8C, RTN4, RUFY3, RXRA, RYK, RYR1, S100A3, S100A4, S100PBP, S1PR5, SACK1A, SAFB2, SAMM50, SAR1B, SC5D, SCARB1, SCGB3A1, SCMH1, SCNN1G, SCO2, SDF2, SDF2L1, SDSL, SEC14L1, SEC14L4, SECISBP2, SELL, SEMA3F, SEMA4B, SEMA5B, SERPINA1, SERPINA3, SERPINA5, SERPINB2, SERPINE2, SERPINH1, SETDB1, SETDB2, SF3B5, SFSWAP, SFTPC, SGK2, SGPL1, SGPP2, SGSM2, SH3BGRL3, SH3GLB1, SHB, SHF, SHISA2, SHKBP1, SIDT2, SIL1, SLC10A3, SLC11A2, SLC15A3, SLC16A5, SLC22A17, SLC25A1, SLC25A18, SLC25A20, SLC25A25, SLC25A28, SLC25A34, SLC25A35, SLC25A42, SLC26A3, SLC27A2, SLC27A3, SLC2A1, SLC2A5, SLC30A1, SLC31A2, SLC35A2, SLC35B1, SLC35F1, SLC35F2, SLC35G1, SLC37A4, SLC38A10, SLC39A3, SLC41A1, SLC45A2, SLC45A4, SLC46A3, SLC47A1, SLC48A1, SLC4A11, SLC50A1, SLC52A1, SLC52A2, SLC5A6, SLC61A1, SLC6A17, SLC6A8, SLC7A1, SLC7A4, SLC7A5, SLC7A8, SLC9A9, SLCO2B1, SLMAP, SLTM, SMAD3, SMARCA4, SMARCAD1, SMC4, SMG1, SMOC2, SMOX, SMPD1, SND1, SNRK, SNRNP25, SNRNP70, SOAT1, SOD2, SORD, SORT1, SOWAHC, SOX15, SPATS2, SPEN, SPG11, SPG7, SPIRE2, SPON1, SPR, SPRR1A, SPRR4, SPRY2, SPRYD4, SPTBN4, SPTLC3, SRARP, SREBF1, SRM, SRPK2, SRRM2, SRSF2, SRSF4, SRSF5, SS18L1, SSH3, ST3GAL6, ST6GALNAC4, ST6GALNAC6, STAMBPL1, STEAP2, STK31, STK32B, STMN1, STMN2, STX16, STX4, STXBP5, SUGP2, SULF2, SULT2B1, SULT4A1, SUMF1, SYN2, SYNGR1, SYNM, SYPL2, SYT9, SYTL2, SZRD1, TACC2, TAF10, TAF1C, TAF5, TAF7L, TAGLN3, TAP2, TARBP1, TARDBP, TBC1D16, TBC1D2, TBC1D8, TBXAS1, TCHH, TCHHL1, TCHP, TCN2, TENT5C, TEX264, TF, TFB1M, TFF3, TGFBI, THBS2, THOC1, THRSP, THY1, TIMP1, TLCD1, TLCD4, TM7SF2, TMED3, TMEM119, TMEM125, TMEM164, TMEM178A, TMEM208, TMEM219, TMEM258, TMEM266, TMEM31, TMEM71, TMEM91, TMEM97, TMEM98, TMT1B, TMUB2, TMX3, TNFAIP2, TNFRSF19, TNFRSF21, TNFRSF25, TNFSF13B, TNK2, TNN, TNNI2, TNNT2, TNPO2, TPM2, TPP1, TPR, TRAK1, TRAPPC5, TRIM52, TRIM55, TRIT1, TRPC1, TRPM4, TRPV1, TRPV2, TSC1, TSHZ2, TSKU, TSPAN31, TSPAN9, TSPYL2, TST, TTC13, TTC31, TTC32, TTC39B, TTLL3, TTYH3, TUBGCP6, TUFM, TUFT1, TWF2, TWIST1, TXNDC5, TXNIP, TYROBP, UBE2D4, UBE2E2, UBIAD1, UBL7, UBR5, UCKL1, UCN2, UCP2, UGT2B17, UIMC1, ULK3, UNC5B, UPB1, UPF2, UPF3A, UPF3B, UQCRQ, USPL1, UVSSA, VAMP4, VANGL2, VASN, VAT1, VAV3, VEZT, VIPR1, VKORC1L1, VMP1, VPS13A, VPS33B, VSIG4, WDR33, WDR37, WDR5, WDR59, WDR75, WDR91, WNT10A, WNT3, WNT3A, WNT4, XAF1, XPC, XPNPEP2, XPO5, XYLT2, YEATS2, YIF1B, YJU2B, YTHDC1, ZBED1, ZBTB25, ZDHHC24, ZDHHC6, ZDHHC8, ZFYVE26, ZMIZ2, ZMYM2, ZMYND8, ZNF175, ZNF177, ZNF195, ZNF224, ZNF248, ZNF266, ZNF273, ZNF32, ZNF331, ZNF333, ZNF33B, ZNF395, ZNF439, ZNF451, ZNF502, ZNF514, ZNF518A, ZNF518B, ZNF524, ZNF529, ZNF540, ZNF559, ZNF581, ZNF621, ZNF662, ZNF700, ZNF75D, ZNF789, ZNF808, ZNF81, ZNF83, ZNF839, ZP1, ZSWIM5, ZSWIM8, ZZEF1
Column: srep15145-s8.xls-GLASS_Skin-Unnamed_2
Caption: Supplementary Data S7

Paper: PMC4609956 (part 2 of 2)
